Source: Rummagene, which extracts columns of genes from supplementary tables. Genes are given as human symbols even where the study used another organism, and not in the table's order.

Genes (6): BAX, GDF9, FSHR, LHCGR, BCL2, GAPDH
Column: mmc1.docx-1-Gene
Caption: Multimedia component 1

Paper: PMC10765241
